Paper: PMC10968809
Source: Rummagene, which extracts columns of genes from supplementary tables. Genes are given as human symbols even where the study used another organism, and not in the table's order.

Column: cells-13-00500.nxml-Table_3-Name
Genes (5): ATG14 TECPR1 EPG5 BIRC6 GORASP2
